Gene lists read by software from the paper's tables and supplementary files (Rummagene). Names were converted to human gene symbols, whatever the organism studied; row order is not kept.

Genes (14): MEF2C, TAGAP, TGFBI, RP2, COL4A1, MSX1, CCL20, CD69, S100A10, FASLG, SPRY1, PCSK6, NFIA, PPP1R3B
Column: ijmsv19p1482.nxml--Hsa-mir-21_predicted_target_genes
Caption: (Table **1**)  Up-regulated hsa-mir-21 predicted target genes in KIRCTAGAPFASLGCOL4A1CD69MSX1RP2PPP1R3BNFIATGFBICCL20SPRY1PCSK6S100A10MEF2C

Genes (158): BEST3, SPRY1, SOX7, GLCCI1, RALGPS2, CCL1, DUSP8, CPEB3, XKR6, RDX, ZNF704, MEF2C, RSRC2, BMP3, NFIA, TIMP3, GLIS2, CBX4, PPP1R3A, MAPK1, PITX2, CCL20, ZSWIM6, NFIB, OSR1, RP2, SATB1, ADNP, RASA1, CASKIN1, TNPO1, PPP1R3B, JAG1, GATAD2B, SCRN1, RBPJ, GABRB2, PRKCE, ARMCX1, RMND5A, UBR3, MAP3K1, ASF1A, KLHL15, TMEM170A, RTN4, PRP4K, MSH2, CADM2, FGD4, TBX2, NTF3, PPP1R3D, RBMS3, RETSAT, MTMR12, SMARCD1, PLAG1, COL4A1, EPHA4, SOX5, ST3GAL6, GPC4, AKIRIN1, KRIT1, OLR1, PIKFYVE, PLEKHA1, MBNL1, CHIC1, PCBP2, SLC16A10, BAHD1, FBXO11, SESN1, RECK, KCNK10, PBRM1, LEMD3, ZFP36L2, CFL2, ROBO2, TET1, YOD1, SKI, UBE2D3, IL12A, CD69, JPH1, ANKRD46, HNRNPK, SPRY2, PAN3, TESK2, SUZ12, NAA50, FRS2, PDCD4, EHD1, SLC8A3, KLF6, PCSK6, STAT3, KBTBD6, AIF1L, VCL, FASLG, ELF2, SMAD7, DCAF7, ZCCHC3, PIK3R1, LANCL1, PELI1, SCML2, RYBP, PCBP1, SLC2A4RG, NEGR1, STAG2, UNC80, SOCS6, YAP1, LRRC57, ESYT2, FBXO28, ACVR1C, ST6GAL1, FAM13A, RAB11A, TIAM1, SLC30A10, MSX1, HGF, S100A10, TGFB2, KLF3, RASGRP1, TAGAP, WWP1, ZNF367, SRL, PAIP2B, MATN2, CDC25A, THRB, PHF14, MBLAC2, BCL7A, TGFBI, ARHGAP24, RSAD2, DAG1, KLF5, MPRIP, BTG2, ALX1, PDZD2
Column: ijmsv19p1482s1.xlsx-Sheet1-Target_gene
Caption: Supplementary table: Target genes prediction of has-mir-21  Click here for additional data file

Paper: PMC9413563
